Source: Rummagene, which extracts columns of genes from supplementary tables. Genes are given as human symbols even where the study used another organism, and not in the table's order.

Genes (1974): CDK9, SCRN3, WNT5A, B3GNT9, RALA, SRGAP2, MTARC1, RBMS1, ZDHHC12, MTG2, GTPBP3, EEPD1, RNF19B, RPAP1, RFX5, SAXO4, SLC4A7, PFKL, BAX, C17orf100, SLC41A3, GPR37, TAF1B, DCAF1, GTF2F1, ZNF727, TGFBRAP1, DGKA, CCNF, NAV3, CDHR3, HOXD4, ZNF429, MESP1, TEX14, STAT4, SMAD1, DYNC1I2, LPCAT4, SIRT6, CEP44, BAK1, TRAPPC2B, SLIT2, PLXNA4, SLC25A6, KCTD12, GPRIN3, PAXX, EPS8L1, SCIN, RPS6KL1, MCAT, ACTR3, LNPK, DNAJA3, NOTCH2NLB, SYNGR1, LRIG3, SNED1, ASB6, MAU2, MATCAP2, HOXA13, EML4, IER5, TADA2B, HSF1, PIKFYVE, PIK3R4, HYCC1, KANSL1L, ASH2L, IL15RA, POFUT1, ANKHD1, KLHL25, INF2, PSMD1, PON2, MBD3, MRPL10, GPRASP2, NCOR1, TFCP2L1, SLC4A1AP, ZNF621, ATP6V1E1, ZNF74, TMEM237, CMIP, PPARGC1B, PCDH19, RAB6B, TMEM132A, GGA1, IGFBP5, TRPM4, TTLL12, NAPG, MARCHF7, COIL, NID1, CRY1, BMP7, ELL, DBI, DGCR6L, SH3BGRL2, NRGN, MAPK1, UBE2F, MME, CDKN1A, KLHL17, KIAA0930, NUAK2, MYCBP2, DISP1, NPAS1, CADM2, METTL6, ZC3HAV1L, SDF2L1, KLHL7, EDARADD, DNAL4, WNT3, PRKG2, FBN2, MITF, CDKN2D, SNX4, INPP5B, TRMT61A, RINT1, CDKL1, CLASP2, COL21A1, LBR, CALM2, PIP5K1B, RNF123, BTBD8, CIZ1, EPOP, MYBBP1A, PEX16, SND1, MGST1, GRID1, CDKN2B, AACS, GLRX3, ZNF598, HECTD2, SDHAF1, TRIM9, TUFM, LY6E, GADD45GIP1, CYB5A, CWC22, PIN1, KLHL12, VPS54, RAPGEF5, THAP7, TMTC2, TIMM44, CCDC88A, RIOX1, FBN1, TSEN15, ADPRH, GPR85, RTCA, FAABTP, CRIM1, SHARPIN, KATNB1, GSTM2, TNFRSF12A, PPP3R1, LRPPRC, MTURN, ZC3H12A, FADS1, RYK, TAX1BP1, AGAP1, NXPE3, DCDC2, UBE2E3, ARHGEF4, EIF4E2, PPIC, ANKRD13B, TEDC2, ENTPD3, LRBA, JAZF1, PTPN1, ARSK, MIOS, SAP130, ZNF213, PGP, DTX3L, MAPK12, RPA3, ITGB8, ZBED4, ZNF789, MGA, ARC, CHML, GABRE, PIR, SLC33A2, BZW2, ZNF512, C1orf21, ZNF385B, EFCAB5, SYT12, DMRTA2, RHPN2, PLPPR4, COXFA4, RPS2, FPGS, PALS2, HDIP1, IFITM1, DCTN1, ALDH1A1, TERF2IP, TMEM184B, CCDC110, SCAMP1, ETS2, TMEM135, INAFM1, ACSL3, MRPL4, COASY, HADHA, NUB1, STK10, GMCL1, ZFYVE28, IL1R1, PRX, GPR50, ADAM12, FLNA, HMX1, KIAA1671, GPD1L, PLPP7, ZNF589, NQO2, CC2D1A, TKTL1, INO80E, CENPA, SAC3D1, UBTD2, CSF1, FAM133A, C16orf96, FGFR3, TUBGCP2, GPR3, EPHA6, MGST3, CTDSPL, NEMP2, AP1M1, MYL6B, SETD2, ADAMTS2, DPY19L1, RAB12, ISY1, C3orf52, HOXD10, RAF1, RHOT2, METTL8, NBPF14, PDE4A, PDXK, CCN3, PELI3, CUL3, LRRC8A, IMPG2, LRIG1, ZNF148, NPDC1, ZNF446, TMEM268, TMED1, ZNF800, RFLNB, SACK1G, RUNDC3B, CD302, KEAP1, C1GALT1, C11orf96, PTTG1, BNC2, PLA2G4A, SMG7, SYPL2, HK2, OTULIN, RGMA, SNRPB, RAPGEF4, RPS6KA6, HJURP, FKBP14, FAM162A, TP53BP2, SLC9A9, RCOR3, AAR2, VAC14, PPIL6, GALNT16, APBA2, KIF14, GRK6, HIP1R, TBL3, PDE4D, SYTL5, TLR5, POLR3K, ARHGAP29, DLD, RPS6KB2, PCYOX1, MKRN2, NFKBIE, RPS28, HDHD5, ZMYM4, ZNF620, SCN8A, ZNF813, CHTF18, RNF215, HEATR5B, MAN2B2, SPDYC, GTF3C1, RABAC1, IGSF10, TXNDC17, SPRY1, PTPN4, ZDHHC23, FAM217B, NIN, ARMC9, PUM2, NEU1, OSBPL6, MCOLN1, PRKCI, E2F8, PIDD1, SEPTIN2, SCNN1D, SLC25A20, LRRC14, ROCK2, SATB1, ITGB1BP2, RNF145, GNA11, TMEM170B, LRRC42, ATP8B2, PSMD14, FLNB, ZC3H12C, DAB2, BZW1, MYO7A, C21orf58, ARHGEF40, SPATA33, BOP1, RASL10A, CENPO, TAGLN2, RBCK1, ACD, TMEM201, ZNF827, ZDHHC24, ACSF3, OLFM1, PTPRU, IPO8, RAD9A, RPS6KC1, TOMM7, ATP6V0D2, NTAN1, CARMIL1, SHC3, ACADL, LRRC37A2, LETM1, SCN9A, TRUB2, NR2C2, TOP1MT, PHF14, RPL13, NECTIN3, PLSCR4, DCTN5, GRID2, LMNB2, EME2, MVB12B, C4orf33, RPUSD1, WDR91, VPS41, TIMP1, ENTR1, FMNL3, ADPRHL1, CYBRD1, SNAPC4, GBF1, FRMD4B, STMP1, IGF2, ITPKC, COL25A1, CDR2, DPF2, POLR3B, PRRC2C, STAT2, SPRYD3, FAR2, GUCY1A1, ATXN7, NFE2L2, KDM4B, DDX54, NAGPA, FOXP2, HAPSTR1, IL10RB, DDX6, IFT140, YAE1, ZFP64, RNPS1, FASTKD1, NTHL1, GTF2I, HOXD13, ZNF235, MAN1B1, FAM193A, H2AJ, PKD1, DENND11, MAPK13, AFTPH, RGS12, DDA1, HPSE, IRF2BPL, GADD45B, INTS3, ARHGAP44, PGAP1, TRIP12, GLB1, ARL2, SEMA3D, IRAK1, COL4A5, NXPH2, CCDC85B, MVD, ABI2, BTN3A1, KLF16, CROT, IER5L, CEBPZOS, RHBDD1, GRAMD2B, C1QL1, PKN1, SLCO4C1, LRFN4, TOPBP1, DTNB, ZNF281, SLC25A1, ANP32A, MFAP3L, ZMAT5, ZDHHC3, MAGI1, SSBP1, STRN, NPRL2, CTDP1, DOCK8, ATP5F1D, RPS6KA4, TIGD1, ATP5MF, VAMP8, PRKAR2B, ZDHHC5, TPST1, FADD, SURF4, VSNL1, LSM5, FBXW5, CARD10, ERI2, SRR, PDK4, CCDC9, OSR2, TLNRD1, DPM3, TSSC4, SLC38A4, CLCN7, LCAT, UBE2H, XRN1, SURF6, PEDS1, SCML2, WDR24, WDR82, NBPF10, NKAIN2, FBRSL1, ZNF551, CENPB, GIGYF2, HERC1, WASHC1, CCNT2, AGK, FCGBP, PPIH, PPM1G, TP53BP1, ANKRD44, IQCK, NBEAL1, GPLD1, DRAM1, ATP5MC1, STARD3NL, SHMT1, ACVR2A, PTGES2, EPHA4, CCDC86, KPNA1, MNX1, FGFR2, PUSL1, YDJC, NCALD, ENO4, MAFF, MREG, YWHAQ, ECM1, RBBP7, C2orf15, NR1H2, DSG2, ERCC3, OXNAD1, DRAP1, TPMT, ZBED8L, MAP3K14, POLR1B, PPIL3, KDM8, GRM8, LBHD1, CLASP1, NUDT16, PERP, NRXN3, POLR3H, ASH1L, SGTA, VPS37B, TIGD5, PIGF, ZNF525, TSLIG2, WTIP, PCDH10, GPR75, C11orf68, KCNH5, COX7A2L, BRD4, RNF166, DMXL1, COA1, KCTD3, DSTN, DOK3, RALY, STARD3, RIPK1, UQCC3, NMNAT1, SEC24A, TAF1C, C2CD5, PLAC8, FAHD2B, SMIM45, CSKMT, SQOR, ABI3BP, SLC52A2, MERTK, AP1S3, NUTM2D, PLEKHJ1, PAX5, SPAG9, MYLK4, TIMCC, SPATS2, CMSS1, BMP1, FLYWCH1, RNF43, AP3D1, LTO1, RBMS2, RASA3, HLTF, SMAD3, NDUFB2, TSPAN12, SYDE1, RRM2B, HAND2, SCRN1, MTRF1L, PKN3, CALM3, SLCO5A1, SSR2, CELSR1, KIDINS220, POLE4, ITM2A, ZCCHC12, DOCK4, SPR, WNK2, ENTPD6, ATG4A, RFESD, MRPS26, HDAC9, TPRKB, TIMP3, SPPL3, ZMYND19, GPR108, B4GALT7, SLC1A5, CFAP47, MAPKBP1, C2orf92, AZI2, NECTIN2, MON2, PIERCE1, PLP2, CRELD2, FOXP1, H2AC25, ENPP5, MAVS, BARD1, ANKRD54, MYOM1, LRRC75B, TJAP1, PGAP2, EIF3G, LARS2, TSC22D3, GON4L, CRIP2, SEC11A, SAXO2, RBSN, MBNL1, ANG, HOXC8, LARP1, GRAMD4, VASH2, ZNF711, DHX8, MKLN1, MED16, LYST, RASSF6, EMP1, MYH9, SH3BP2, TXNRD2, PIK3C2B, MRM1, NABP1, BAZ1B, AGPAT2, XPR1, CTSD, CPE, ZNF43, ARMC6, SUV39H2, GPX4, NECAB3, NKX1-2, CCNJL, TMEM161A, AGBL3, WWP2, ASPSCR1, CRYZ, VPS4A, GIPC1, ASTE1, F11R, B4GALT1, CXCL12, MIF, SETD1A, MRPL33, BRD1, BBX, RABL6, PTHLH, GPATCH11, RAB30, RRP7A, CSAD, PLEKHA8, STMN2, PTCHD4, BTN2A2, GTF2A1, COLGALT1, MEF2C, EXO5, SP2, GJC1, MTUS1, MARK1, SLC25A39, CREBZF, SNRPG, CHMP1B, CENPM, FIGN, ERBB4, MXD1, DPYSL5, MANSC1, SUPT6H, SLC37A3, PHEX, CDC42EP1, SLC6A17, SEPTIN7, CREB1, VEGFA, DNAJC6, ARL6IP5, SKIC2, PIGL, MAST2, CRTAP, SUPT7L, C8orf33, CDPF1, C5orf22, DDX49, IMMP1L, ZNF185, ZDHHC1, CCDC121, MORN2, DPH1, MEIS1, F2R, PAK1, TMEM81, ARMCX6, MAN2A2, ARL8B, FAM161A, FBXL2, FBXO17, PACSIN3, MTPN, LUM, PPFIA1, ANKRD49, TTC21B, TMSB4X, BCKDK, CYP2J2, BCL2L11, NPEPPS, RILPL1, ZNF22, UBOX5, ZNF836, ANLN, NCAPD2, PARN, LRRTM4, MFHAS1, CDCA7L, RUNX1, PPFIBP1, LRRC58, ALG1, REXO1, FAM13A, FASTKD2, TFAP2C, DUSP4, ZNF254, NECAP1, ETV4, FBXO11, EEF1D, KAZALD1, COMT, NRCAM, USP4, CNTNAP3, RNF144B, EML6, SPOP, SACM1L, ABCC9, AEN, TLE2, PALD1, MT-CO3, MET, PCDH18, SPMIP1, VSTM4, SGSM1, CLPP, POU3F1, GPM6A, DIAPH1, ZSCAN32, NEURL4, UBE3C, SSNA1, SLC25A12, CAMTA2, RNMT, ANP32E, MFSD12, TFDP2, PPP6R2, CDC25B, DNTTIP1, TNPO3, CASP2, MRTFB, APH1B, PHAF1, LIN7B, MDFIC, SUOX, MRPL43, CDK8, PPP2R5B, HSPE1, SOX5, C6orf47, STUM, DPP3, CADPS2, STRIP2, PRKD3, BCL11A, SETD9, KIAA0319, CAND1, OSBPL3, METTL25B, TMEM185B, BTK, KRTAP19-1, LYPD1, ALDH3A2, MAPK4, TRAPPC8, AASS, BIRC2, TEDC1, SIAH2, EIF2AK3, FOXC1, FLVCR2, TUBA1B, SMARCD2, PRDM6, ZNF30, REL, CDC73, MED15, ASB3, WASHC2C, ZDHHC8, RAB3GAP1, IFT56, EMID1, DET1, PRKCE, GDF7, CCHCR1, ENSA, SBNO2, NR1H3, AHCYL2, LPCAT3, CYB5R1, ATG4D, SETD6, TRABD, TMEM259, NAP1L1, GABBR2, ANKRD28, C3orf38, SLX9, POLQ, TSPYL4, WDR31, ZNHIT2, POGLUT3, AMMECR1L, TSPYL2, CUX1, SRGAP3, UBE2I, COQ9, HLA-C, ROBO2, PRKAR2A, RIT1, ABHD17A, SLC35H1, TRMT6, SCAMP4, USP51, TSC2, NAGLU, PEAK1, KIF23, CEP70, SACK1B, PHACTR1, ORC4, FUOM, UBA5, TCIM, PLK1, AHCY, PSMA7, CTNNB1, GSK3B, SCAP, CKB, KRABD5, ITPA, SYT5, CHCHD3, MANBA, COPB2, DEXI, SMOC1, BUB1, GATD1, CDC42EP3, CEP131, PPM1F, BSG, SORBS2, OXSM, FGD3, PFKFB4, WHR1, BABAM2, GALNT3, ZNF35, BPGM, C1QTNF6, PIEZO1, NME3, ALX1, H2AZ2, ABL1, USP22, CALU, YBEY, CACTIN, INSIG2, PPARG, LMF2, DDRGK1, GTF3C2, COX8A, ATP6V1H, THAP5, YIPF5, PHF21B, ACP6, ZNF747, SPOCK3, POT1, ADI1, GXYLT2, MTNR1A, ARMCX3, SLC4A4, CYB5R3, SNAPC1, AHNAK2, ZNF408, RNF6, CD1D, CNOT9, SP8, RXRG, SVEP1, CXCR4, SP9, ACSL6, UBR3, LTBP1, SRSF10, EXOC4, CIBAR1, MRPL49, ZNF358, ARIH2, SGK1, ZNF197, DPM2, RMND5A, ADRA2C, ZDHHC17, NSMCE1, TYW1, B3GAT2, ABCA8, CBX3, FGD6, TET2, PDE3A, KANK3, GEM, COMMD5, BAIAP2L1, COL6A5, HS2ST1, SRSF12, SNX13, RABEP1, TNC, TFG, MACROD1, ARRDC3, ADM, DDB2, ENTREP2, SYNRG, SEMA3E, MSI2, CADM1, ERGIC1, NINL, TOR4A, PAPSS1, ADISSP, ZNRD2, PIP5K1C, FAM13C, CORO7, ABHD10, IQCJ-SCHIP1, MRPL12, RAB11FIP3, TTC8, MACROH2A2, MPHOSPH6, AKAP19, FOXB1, CALCRL, SNRNP200, ERVMER34-1, LMO4, KDELR2, ATP6V1A, CPOX, PPEF1, SYT1, EBP, MRPL2, BTBD2, TSPAN13, VHL, NDUFA5, KAT2A, DAB2IP, AHR, RUMY1, CELSR2, SFMBT2, SELENOO, MMP14, MPND, REXO5, NUBP2, ZFHX4, FER, TPST2, ARHGEF18, SULF2, GM2A, TRAPPC2L, CAMSAP1, ABRAXAS1, CNOT2, DHRS2, MAF1, CLDN12, SLC9A2, DCAF15, HDX, USP34, SMTN, FAHD1, TMEM144, DNAJC24, EPC2, TMEM31, ARPC5L, ZFTRAF1, PHLDA3, TNIK, CD72, UBR1, ZNF76, FAM117B, ATP8A1, INTS6, CIAO3, GNMT, NAB2, HOXA2, AGA, OSMR, BRINP3, CNTN1, MT-CO2, GULP1, APRT, RNF216, NCBP3, SUMO3, CTBP1, WDCP, PIM3, CCDC93, YRDC, ZNF707, UBE2D4, PIGQ, ZBTB45, BRAF, NEK8, IMMT, FAM174C, ARHGAP24, MTX2, SEPTIN11, AKAP8L, FBXL6, NPR2, TST, SCARA5, RAB3GAP2, LNPEP, KIRREL1, PLXNB2, CAPZA2, NCOA2, MEX3A, ESRRG, BTBD19, TWIST1, ELOVL2, B4GALT2, WDSUB1, PDE5A, NPNT, MYO1B, RBBP5, VANGL2, FBXO27, UMAD1, PDE1A, HSPBAP1, MID1IP1, DACH2, GSS, ARPC2, MTR, MAGEC2, MGAT5B, KCNC4, NAPSA, SLC67A2, LSM3, YIF1A, RFC1, EPS8, TMC7, CLBA1, GOLIM4, CLIP4, IWS1, CLUH, UMPS, SMYD2, NCS1, TCF3, PODXL, ZNF579, PGLS, LLGL1, RNF126, CAP2, CHAC2, NUDT22, PDE10A, TMEM63A, DRC4, ID2, TBC1D10A, RHOQ, IL6ST, NR3C2, CDK20, SLC25A13, SNAPIN, GID4, HSPA4L, ZNF277, GFOD2, HYKK, WDR81, AKR1B1, DIPK2A, KIF5A, FOXD2, TINCR, INPP4A, NOL10, GALNT11, TMEM14A, FGFR4, GEN1, CGN, ERF, MLST8, COPE, ADGRL2, OSCP1, MRM3, ZNF804A, FZR1, CRBN, RABIF, PECR, HIRA, RAB10, EFCAB6, CRIPT, MAP2K6, GOT1, SLC2A6, CENPI, SLC35A5, DOCK3, TCF4, SH3GL1, SIM2, PIGP, CREB5, GUCD1, C6orf132, RAB11FIP2, CDC34, LCT, E4F1, IL27RA, NME1, CAPNS1, SURF2, THOP1, SUN2, TGOLN2, OLIG2, MXD4, ZNF34, EPRS1, NIF3L1, DAZAP1, ZNF654, PHLDB2, OAZ1, PES1, PDE6D, CDNF, FLYWCH2, NAB1, RAPGEF1, RFX6, RUNDC1, RCE1, CERS1, PUS10, PIEZO2, SLC19A1, TIPARP, HMGN5, CRYL1, ORC6, NPIPB5, CBLL1, RGS19, DCAF6, ZER1, TBC1D9B, COPG1, ACTA2, LYN, ANXA1, DNAH3, SUSD5, SDK1, ELMOD1, PSME3IP1, PCBP2, PLA2G12A, NR2F6, WDPCP, CNPY4, SF3A2, ULBP2, VWDE, TSN, ISL1, GTF3C3, MDGA1, ZC3HAV1, ATL2, COPS7B, SLC10A7, TUT1, TMEM123, BIRC6, PLXNA1, KCNB1, CCZ1, RAB29, MYOF, INTS7, ATAD3A, KLHDC10, TONSL, PBRM1, STARD5, DUSP6, FDXR, CACNA1D, KCNK2, HMG20A, KIF26A, AVL9, GAS2L3, DVL2, DYRK3, MBD5, TBC1D10B, CEP170B, CAMK2D, DDX18, VAX1, RBMXL1, MON1B, PRR11, MBLAC1, CD2BP2, SATB2, JTB, BIRC3, TXNIP, CAST, PELP1, NSMF, DGKQ, ETV5, GLCCI1, RAB34, EIF5B, DDX28, FOXRED2, ZNF445, ADAMTS19, HNRNPA1L3, NAA40, ZNF486, FBXL5, AGPS, POGZ, BTN3A2, TANK, SLX4, ACTR8, LCMT1, BRME1, TRAF2, RBM27, RING1, ANXA2, CDC37, HYCC2, TMEM120B, TRMU, SELENOK, ZWILCH, GGACT, TMEM168, SNAP25, CMTM8, FKBP8, WDR48, BCL9, MAF, IRF2BP1, RASA1, C19orf25, BRD3OS, TANC1, FKBP7, FOXC2, METTL2B, BAG6, DCP1A, PEX1, PTPRO, SLC8A1, NCLN, CCDC87, NR1D2, RAB3D, KMT2C, CFAP58, PGAM5, ZDHHC9, ATP5MC3, EIF6, ADGRL3, VGF, KCNJ8, ZC3H3, FLRT2, APBA3, CNTFR, ZFPM1, FAM168A, STK11, GFM1, RHEB, CCNI, SLCO4A1, KLF4, PI4KB, RBM15B, CCDC22, SLC35B4, DNAH8, DLL1, GPSM1, EFNB1, PRKRA, MPST, RPS6KB1, ULK1, FAM227A, NCOA1, KPNA4, R3HDM4, LPAR3, LACTB2, ZNF257, UBXN1, S100A13, CERS6, FAM219A, GPX8, CIAO2B, ZNF627, MAGIX, GRK2, CSTPP1, PHTF2, TAF9, SNX25, GLT8D1, PSMB4, ATP6V0B, GSTK1, UBALD1, DPY19L2, TRPA1, RPS19BP1, MEN1, PPP1R16A, PPM1K, PHPT1, SKA2, NELFB, UCK1, WASF3, TSPO, DPP4, ZFP41, IP6K2, TSNARE1, TAB1, TOX2, HSD17B6, MAP4, UGT8, PMPCA, PDHB, TUSC2, E2F4, SENP3, CAMK4, GPANK1, CRAMP1, WDR90, STK17B, UGGT1, CAMSAP3, PTPN13, BLOC1S4, TAF7L, TMEM208, CREB3L2, FGF9, MAPKAPK3, NFYA, CFD, SBF1, CLTB, COPZ1, SLC27A4, THRAP3, UQCC2, MESD, STIL, IQGAP1, JPH3, NXPH4, ACTR2, ARF4, PKMYT1, CHST9, PEX13, PPP4R2, ZSCAN12, PPFIA2, ARHGAP39, SPAST, ARHGAP26, ITSN2, HOXA9, TBC1D23, UBE2E2, MED24, SYN3, DAPK3, RAB13, CHMP4B, ZC3H7B, DUS3L, ARL4A, MBOAT2, GJA3, GAS6, SLAIN1, ATP2C1, MMP24OS, SLC29A3, STARD7, SBF2, SNRNP25, PLEKHG3, GBP2, CUX2, FRMPD2, H3-3A, COPS8, SLC35A2, CYP2S1, AGFG1, LMBR1, SH3BGRL, HPS4, LANCL1, ZBTB11, CSPG5, MPHOSPH10, CASP6, ZFP91, RTN4RL1, VGLL2, SLC29A2, NDUFB3, RUSF1, BRMS1, GALNT12, SPAG5, TESK1, THTPA, B4GALT4, PTPN18, BRD7, DDX19A, ZNF398, ITGB1BP1, EXOG, SPTBN1, RIC8B, USP7, SHROOM4, PPP1R18, NOC4L, TRMT10B, ITPRID2, MST1R, ARL5A, USP39, MYDGF, MAP3K13, CHST14, SEMA3A, PODXL2, PGM1, DGKZ, PAQR5, HSPD1, TANGO2, ENGASE, SLCO1A2, PACSIN2, NFKBIZ, NKD2, PDGFRA, TPRN, COL4A4, ERCC4, PDGFRL, PRRX1, BTG3, TRIOBP, PNPT1, ING3, HEY2, RASAL1, RORB, SMIM30, LRRC8E, MIB2, SH3D19, MRPL30, MDGA2, ANXA6, NDUFS8, RXRA, MIER2, REXO4, INPP5D, KLHL22, SUMO1, NAT9, ANO10, HLA-E, BTD, CERK, LCLAT1, GUSB, PRR5, STK35, SERTAD1, PMPCB, AMPH, LRATD1, NUP98, HIBADH, RFWD3, MYL12A, NACC1, TMEM106B, CHD3, NDUFAF7, TCEA2, NOL12, KLF11, ZNHIT3, EMX2, NUBP1, TLK1, ATAD2B, NPRL3, COL5A1, KLHL23, FMNL2, NRARP, KPNA2, FOSL2, RNF175, SEC62, IGF2BP3, RFX7, SOSTDC1, ID1, UNC5CL, PAPOLG, TYSND1, SOAT1, SV2A, AKT1, RLIG1, SERPINE2, GRB14, TRIM37, TBX6, JARID2, GXYLT1, BMI1, DOHH, LIF, EGLN2, CDT1, CCDC68, SYBU, STARD4, TYRO3, DPY30, ARFIP2, PCNP, BSPRY, CSNK1A1, HSCB, FBXW9, NLE1, AP1B1, ELMOD3, ZNF764, TBX1, MINAR1, HOXA4, PARD3B, SUMO2, MGAT5, E2F1, SMPDL3B, THRB, IER3, MFAP3, GABRG2, LAPTM4A, GLS2, JAG2, C22orf23, RANBP1, ZKSCAN4, ZC3H11C, CIAO1, SHISAL1, SLC25A25, POLR2D, FNDC1, MICU2, ZNRF2, LGR5, VPS37C, ALS2, MAGED1, JSRP1, AFF3, ACACB, SMARCAD1, LRP1B, SEC22C, DOCK6, RIMBP3, SYDE2, SAP18, NKX2-5, GID8, RAB40C, SUCLG1, PFN1, TNFRSF19, EBF2, BRK1, UBN1, MAPK8IP2, MAEA, SPATA2, VRK2, G6PC3, DVL1, SCAND1, ST6GALNAC3, CDH11, GGCT, ERICH2, SAXO6, PDIA6, FLII, NDUFA10, MRPL28, RALGPS2, PSMA2, SMIM17, ESS2, RPL17, CDCA2, TMEM186, TMEM141, NTMT1, PPDPF, DBF4, LACC1, BMPR2, BNIP3, NCAPH2, MIXL1, CFAP20, SEMA3C, MASP2, MARVELD1, MYO9A, SEMA3G, NDUFS7, ZUP1, CHIC2, ZFYVE27, GNB1L, NOC2L, TOM1, CCZ1B, MEPCE, ROMO1, VPS35, AMPD2, AXIN1, ECH1, POMT1, LMO3, XAB2, USP20, KMT2E, GBX2, GPR155, CLINT1, SC5D, STXBP1, LRP5, ZNF688, COG7, TTL, NCAPG2, NKAP, PLEKHM3, FSBP, YTHDF1, NCKAP5, MSH6, RHBDD3, TRAPPC6A, NUDCD3, BLOC1S6, SAT1, TMEM242, ARFGAP1, ATRIP, RRP1, PLD3, TMEM231, DUSP1, TMEM129, SP3, DENND4A, RECQL4, OVGP1, ZMYM3, ITGA2, KLC2, MARCHF5, RGL2, CSGALNACT2, FBXL15, NSL1, ZNF517, BCL2L13, ENPEP, ACOT8, NECTIN4, SART1, SNCA
Column: 13073_2024_1339_MOESM3_ESM.xlsx-Table_S7_DEGs_vs_ChIP-seq-Unnamed_14

Genes (1629): EHBP1, HMBS, FOCAD, NEFH, ORC2, SSBP2, SMG5, CXCL12, SPOP, TIPRL, CSAG1, QTRT2, ZNRF2, ZNF561, TRIB1, PMS1, CCDC7, FAM163A, GLMP, CCDC9, AVEN, CWC15, BICD2, ARSB, GALNT14, KCTD12, STK31, LYST, LRRC8E, RNF122, NCOR1, TMEM242, PPP4R1, CTSD, ACOT11, XPO1, TRIM62, TTLL5, FLOT1, MEPCE, EIF2B3, MAP2K5, PLBD2, DPH3, PPDPF, TOB2, TXNL4B, ZCCHC7, LIG3, CCNH, HIC2, FCHO2, TRPC3, FAM167A, MORF4L1, DPP8, RFNG, NME7, PPP2R5C, PEAK1, NGEF, DNASE1L1, FZR1, ACBD3, H2BC11, ZNF398, CORO7, GPSM2, KCTD3, GPBP1, ZNF682, GGA1, COL11A1, SLC7A5, CFAP20DC, RNF43, CEP170, TKFC, ASAP2, POP5, DNAH14, ETFA, FMNL2, SYNM, EML5, PLEKHG1, CARD19, SLC25A30, HDHD3, GTF2H2, UNC5B, SUGP2, XPR1, TMCC2, SBF1, SYP, FLNC, BROX, NUDT14, COP1, SCLT1, PYCR1, BATF3, WIF1, TGFB1, CALHM2, PPP1R10, SMIM10L2B, FBXO21, SCMH1, INTS5, AGAP3, SPRYD3, SHISAL1, ASS1, AZIN2, MTCL2, SIRPA, TMEM250, HRH2, ITGA11, B3GAT2, RABAC1, UBE2Q2, VPS11, DIS3L, LTBR, NRG4, MNS1, AMMECR1, MECR, PPM1L, SNN, SAR1B, CLCC1, RIT1, TOGARAM2, TEDC2, MCOLN3, HMOX1, R3HDM4, BLM, DOCK9, S100A11, OSBPL7, PYGB, BMP2K, UBR1, THRAP3, DOCK6, VAMP4, RAB3IL1, ZBTB9, MAP7D2, SNUPN, DET1, MARK3, COL2A1, PIDD1, DCDC2, MADD, CIAO1, SENP7, CFAP46, ZC3H12A, NFKBID, MAML3, CLIP1, OPN3, CARD10, BBS5, FZD7, TPRN, SRP9, ZNF347, VPS8, FGFR1, CES2, RABIF, TCF4, PSTPIP2, IL4R, BRCA1, PPP2R5A, TPM1, CD151, SLC16A7, EDA2R, CDK19, RASSF7, KIFAP3, RASEF, BRWD3, DCTN6, MTSS2, RP1L1, NXPH2, SLC25A25, SLC37A4, C2CD3, SBNO1, NEMP2, PDGFD, MYLK, B4GALT1, IPO8, DARS2, E4F1, TRIM44, FZD10, SUGP1, RANGAP1, CCNI, SLC45A4, PHF21A, MED9, SH3GL1, PLEKHO2, RPL28, APOC1, TMEM132B, NR5A2, IGF2R, RAB29, TMEM63A, CBARP, DHRS4L2, SLC4A4, RBP7, PDE3B, SH2B1, ERF, SDCCAG8, AGPAT2, BTBD2, RALGAPA1, RHBDD2, NBAS, ULBP2, LEPR, SKA2, WDR90, HERC5, LRRC51, GAP43, TARBP1, SUPT3H, RHOT1, DISP1, COLGALT2, HLA-E, ZNF668, N4BP3, TCAF2, PDP2, NTPCR, ARID5B, PLD3, TTLL12, SPECC1L, PGGHG, NOTCH1, UBALD1, RRAGC, SAGE1, PDLIM5, PFKL, AKAP13, SLCO2A1, FRS3, CLUH, METTL2A, RASAL2, IKZF3, LZIC, FLRT1, KIF15, RIOX1, PCNP, USB1, TAOK3, CHKB, LAMC1, AMDHD2, RCN2, RHOU, PRAME, GDNF, SACK1H, XAB2, DHX57, DCTN4, PINX1, WWP2, STK40, FNTB, ABR, AP1B1, NLRX1, RAI14, TMX3, HIVEP3, TNIK, RUNX3, RIBC2, UNKL, ZNF664, CDH7, PARD3, TSEN15, FUT8, RAD54L, FBXW11, SPDYC, SAMD9, SH2D3A, TRMU, C2CD2L, DGKQ, GPR161, UTP11, RFC1, MAGI3, ADAM11, POPDC3, RBPJ, PAXX, AP5Z1, SCML2, SLC1A5, INPP5J, NAV1, ARNT, ATP1A1, TCIRG1, CRIP2, LEF1, NRXN3, PHLDA2, IL27RA, ARL15, MBD5, PTP4A3, PLCL2, CHD5, PTPRU, WDFY3, GLCE, TMEM208, GLI4, ZNF513, ZNF157, ARID4B, XDH, KCNJ12, LMCD1, DHFR2, SEC11A, CHODL, CCAR2, ABCC8, ZNF746, MT2A, WDHD1, CRISPLD2, CD81, HYOU1, RAB11A, GATA4, POFUT1, PAPLN, TRAF4, AIRIM, RRM2, GATA2, TMEM179, POLR2E, MARK1, ROR1, ZMPSTE24, CD47, ZNF492, PEX16, MPHOSPH9, CSNK1G2, PCK2, MPDZ, EPC1, LRP3, CREB5, ARIH2, SNAPC4, TMTC2, KCNMB3, NBPF1, RARA, RASGEF1C, ABHD2, DDIT4, PKMYT1, KAT6B, GRIN2D, ENO4, PHRF1, EXD2, MIGA2, ZNF471, RO60, CCDC57, VAMP8, FSAF1, UBC, SMYD2, GORAB, TMEM131L, COX6A1, NDUFV1, REEP4, SERPINB9, CENPB, SKIC3, ACSF2, MAGEA12, PICK1, ZNF678, SELENOW, ABI2, TRMT1L, TFCP2, ELL, OSMR, TP53BP1, TOP3B, ENGASE, IWS1, HAS2, FBXO27, TMEM184B, ZNF777, MRPS14, GREB1L, KRTAP19-1, ARHGAP29, SMOC1, RAMP2, PPP2CB, ACSL3, ASB6, GPAT4, RAB36, EDEM3, TMEM81, BMP2, MEF2A, HDAC1, BMF, GKAP1, EXOSC10, HHEX, IQGAP1, PICALM, MAPK13, TAGLN2, CEP350, USP11, NPAS1, KLF16, ALDH1L2, ZFPL1, DR1, SMAD3, CPSF1, DDX50, MAPK11, PKNOX1, KIDINS220, ELFN2, PHPT1, LIMD2, MAPK8IP3, HUWE1, TP53I13, ITGA7, YY1, HMG20A, TFPI2, RAVER1, ZNF85, RNF150, SRGAP2, ADSS2, EDNRB, CALHM5, RXRB, ESRRG, LGALS3, FZD1, ZFYVE28, CDC42BPA, JDP2, RFX2, ZNF74, PER1, TMEM59, ZNF282, CHST4, CREM, LMTK1, CACTIN, TOM1, DMRTA1, PAK3, TAF1B, FAT3, FXYD5, LYPLAL1, ZNF638, SLC20A2, NEMP1, RPS6KC1, NAAA, TMEM126B, MATK, COX5A, NKX3-1, DYRK1A, MCPH1, SACM1L, MAGEB2, B3GALNT2, PLXNA3, TLE2, ESRP2, DDB1, KMT2D, ZNF324B, C1S, FMN2, BNC2, NCBP1, DRG2, ABCB4, SCYL3, RP9, ZNF285, ZNF559, ZBTB40, IGF2BP3, FHIP2B, PAQR7, RPE, COL4A2, IGF1R, MYH9, INF2, SRC, RTL10, SHANK3, AFDN, INTS14, NUDT13, NANOS1, DGCR2, TNFRSF13C, CRELD2, ATL3, RFWD3, SYNGR1, SIN3A, RNF167, DACH2, PRAG1, IK, EMC10, ATP6V1B2, MATCAP2, SRGAP2C, KLRG1, CHEK2, EXTL3, BMI1, PNPLA2, ARHGEF18, MLLT6, GYPC, ANK3, LZTS1, C6orf141, ADGRL2, SCARA3, CAMK2D, PPP1R3F, ZIK1, GRHPR, SLX4, AP5M1, PSMG4, CARS2, SYDE2, MGRN1, IRAK1, CEPT1, PPM1E, ERFE, ZNF354A, OSBPL9, VCF2, UPP1, PHF11, KLF11, P2RY2, ZNF70, DNAJA1, ARMC7, BIRC3, TAC1, TPR, AFF3, MET, MGAT4B, TMEM14C, BMP1, CIP2A, CFAP298-TCP10L, DAPK1, ZNF518B, FAM222A, KIF1C, ERBIN, EGFL7, MXRA8, HEYL, FOXO3, KIAA1958, DLG1, FAM114A2, SIRT7, JAZF1, PSMB2, ZCCHC4, ADPRHL1, DGAT2, C1orf21, SLC8B1, ZDHHC14, FGFR2, NVL, MAP3K20, HMGN1, H4C8, PRX, QTMAN, ARFRP1, CEP128, MKX, SH3BP2, ADISSP, PLEC, ZNF362, GPC1, ZNF697, CBFA2T3, INTS8, TESC, PIBF1, ITGA8, DUSP9, ST6GALNAC4, CACNB1, GRAMD2B, ENAH, LOXL2, KNTC1, ZNRF1, SMG7, HNRNPU, CHTF18, TSEN2, MMP17, TAB1, ZNF500, HLCS, PLIN5, PPARG, IMMP1L, SPAG5, SPCS2, RGP1, MYB, ANKS3, EEIG1, RTTN, CCDC25, OGDHL, NFIB, NEDD4, ETHE1, XYLT2, KCTD9, ZNF233, TENT5B, MRPL4, NAGPA, PHF8, IQGAP2, SSH3, OSCP1, BBX, TTC38, CSPG4, B3GAT3, PLP2, YTHDF1, BTBD1, GAL, COLGALT1, TMEM231, BORCS6, AFF2, IDH3A, VAC14, DDX19B, ITPKC, H1-2, RFXANK, AFF1, CHML, ZNF646, SCART1, CEP131, NHSL3, SF3A2, USP28, SCD5, MOXD1, SIPA1, STXBP4, ANKRD34B, LCLAT1, NCDN, USP47, CYB5R3, TIMM22, PAQR6, ROR2, TMEM132A, NECAB3, RNASEL, MLH1, NPEPL1, SIPA1L2, SIRT4, HMGN4, SDC3, SYT12, INTS1, CRIM1, ZNF700, BIN3, ZNF433, SUPT20H, MMACHC, CNKSR2, UPK1B, CDK20, CNN3, CLMP, COPZ1, ZMYM3, BARX2, PWWP3B, GSTCD, SNX1, SLC7A1, LHX9, SGSH, UQCRH, NR3C2, CNTFR, ZNF324, TOP2B, ADPRS, HIVEP2, ATG2B, SLC1A1, ABHD17A, RAB40C, PGR, TSTD2, C8orf58, TEAD1, NOTCH2, MBTPS2, MARCKSL1, RNF130, ELK4, WDR26, ATAD2B, ZNF254, EIF4G3, RPS6KA2, PES1, ZYX, RRBP1, FDXR, PRKD3, FER, CDT1, DNMT3B, RFX3, RAB11FIP1, RBM5, PIAS1, NEK7, CFAP97, RNF10, MYO7A, TUFT1, NKD2, KIAA1143, TRIM35, CLCN7, ZNF358, PRKRIP1, STX3, PIGC, TNIP2, LETM1, EPHB4, USP25, ARHGDIG, ZER1, RALGPS2, RNF2, XRCC3, MYD88, CDC14A, MVK, TBC1D23, ADAMTS5, RAP1GAP, TP53BP2, NID1, TRAPPC4, PRKCE, LRRC75B, FYN, CKAP5, STX17, SLC15A4, EPS15, AQR, USP48, GALC, ZNF786, TDP1, SMARCB1, DCLRE1A, PLOD3, GAS2L1, PPP1R3B, TNS1, LNP1, PEX26, ZNF266, TRAF5, TUT1, CLTB, RAB4A, TMEM74B, FLRT2, H3C6, KIF23, TMOD2, BTN3A1, ARPC1B, SPEN, SAP30L, LRFN4, EFL1, EIF4EBP1, TUBB6, NEK2, STT3A, NCOA2, NAB2, ADGRE5, BDH1, COL12A1, SEMA4C, P2RX2, ZNF136, MMP2, CDCA8, LRP2, ESRRB, ZNF629, CHD3, MAN2B2, CDK2AP1, SLC22A23, DNAJC15, ELMO2, TSPO, MAL2, WFS1, EPHB1, NCAPD2, WNT5A, CLASP2, UPF2, NPTN, H2AC6, TRIAP1, NSUN6, UACA, TRPM4, ZNF726, TRAPPC14, KLF8, PLXNB2, MAN1B1, PABPC4, TBX2, MAPDA, TIMM23B, PTPN14, SARAF, CCNF, MAU2, NAA10, DENND1B, SBNO2, MLLT3, SLC35E3, TRAIP, INTS3, SMN1, COPE, NUDT22, MXD4, DCBLD2, OSGIN1, PTK7, DENND4A, CHPF, RCE1, SCAPER, PGAP6, FMNL3, IGF2BP2, S100A10, CEP192, HOXD8, PIGL, TNNT1, ZNF331, ADAMTS10, METTL26, GOLGA7, TCF12, VPS54, COL18A1, TAF1C, ESPNL, GNL2, LRRC28, PBX3, FAAP100, UTP6, TAPBP, SRCAP, TOP2A, C1orf115, JAGN1, PLCD3, MOB2, BASP1, AAGAB, PLEKHM1, NSMF, PCDHGC4, CSF1, EEF1D, COL26A1, GINS4, GRN, PISD, ATP5F1D, ZNF91, FGFR3, PARVB, RUMY1, DPY19L2, ZNF335, THAP7, WDR81, STX1A, SAYSD1, APOLD1, RHOBTB2, AASDH, TFAP4, NCOA1, SLC25A22, MMP25, PCNX3, CCDC22, ROBO3, SOWAHC, MICALL2, PDE5A, FOXB1, EIF2AK4, ARHGEF4, BRAT1, EMID1, CAPN10, IVNS1ABP, PBK, RHBDD3, CHRDL1, PSMD9, ACACA, PIEZO2, ZNF512B, CHRNA5, DOK4, BRMS1, MSH3, TNXB, CDCA4, SNRPB, TNNI3, TRIB3, ABHD17C, SNX13, ARAP1, SNRPA1, ZNF707, NCAM1, HSBP1L1, ADIPOR1, ID3, NCLN, STX2, POMK, NIF3L1, GIPC1, SFMBT1, GALNT3, ARV1, TMEM54, NEIL2, MAP3K11, DUSP16, DIP2A, TAOK2, SEMA3G, SLIT2, KIF18B, SATB1, MYBBP1A, WDSUB1, NR2C2, FBXW9, MTMR9, BMP6, CILP2, PTPN21, BRF2, PTEN, TMEM255A, MFSD2A, POLM, DDI2, RALGPS1, NHLH2, PRKCB, ABHD1, CCDC74B, AGA, RPS2, MED1, PHETA1, LMNA, B4GALT6, ATG4D, VPS37C, NOXA1, CYP2D7, BAG4, IGSF10, ARHGEF12, PACSIN2, SRSF1, CNTRL, TMEM220, IDUA, LRPAP1, FUOM, PRR12, FBXO31, SUDS3, RXRA, FUS, PRKDC, INVS, POR, TSKU, SVBP, LLGL2, NIBAN1, SP100, FRYL, RNF19B, NDUFC2, TRPV4, MAP2K1, MICU3, OSBPL5, C19orf25, FLT1, PTK2, PSMD1, ZC3H3, CENPL, HYKK, ITGB8, KIAA0513, SRSF10, FDXACB1, WDR3, PLA2G15, MAP2K3, HAPLN3, SEC63, PSAT1, EXOC8, NSL1, NR2F1, NR0B1, TANC1, DNAJC5, NFATC4, CAMTA1, DEF8, OAS3, KANK2, TADA2B, TBC1D19, TCF3, BSPRY, PLK4, SDC4, CLINT1, ANKH, ZNF256, HEMK2, ALG8, SQOR, KIF20A, FMR1, MAP2K4, RUMY2, TADA2A, GCAT, GNG7, SNRNP35, TOR1AIP1, ZNF793, RHBDD1, RNF32, SLC35A2, TNFRSF21, POLR2A, BCAR1, PAX6, CCDC170, MARVELD1, SLC39A10, RAD51, MED15, CYP2E1, ADGRA3, TOLLIP, MAN1C1, EDARADD, TNFSF9, RAB11B, RPS19BP1, ZNF329, ECH1, SUCO, H2BC12, PRKCSH, IPO9, NDC1, CARMIL2, ZNF395, SNIP1, KLHL26, NPEPPS, LBR, VANGL1, BBC3, BCAM, PITPNM3, KIAA1328, SCIN, GRAMD4, GHDC, NREP, ZNF568, ZBED1, HAAO, MEIOC, DYNLL1, TMED1, IPO13, ZFYVE9, TCIM, ERICH1, NUCB1, PRR11, HSPA2, TUT4, USP32, CGGBP1, GAMT, USP44, MIA2, CHPF2, RBFOX3, NOL12, TUBGCP4, PARG, AOPEP, BSG, VMA22, SWT1, MAPK7, BRD1, GBX1, MTG2, RAB31, ROMO1, SDE2, PWWP2B, SHMT1, PDE8A, GFPT2, EYA4, CHAC1, ARAP2, FRMD8, TPK1, ATP2B4, FAM222B, FKBP8, THAP10, LRCH3, CYP7B1, PLPPR3, TICAM1, SPPL3, DNASE2, NCAM2, MACROH2A2, MED10, GNG4, PSMA4, ERI1, MED8, SBF2, UBXN7, HLA-C, BACH1, METTL13, RBBP5, B3GALT6, ELP4, TMEM181, LAMA2, VPS18, SP4, ZWILCH, ARHGAP10, DCAF10, ZNF143, COMT, GNPAT, KCTD17, DSTN, SERTAD1, RABL6, ARHGAP21, UBR2, RNF215, CBX4, LCP1, PM20D2, ICE2, NCAPD3, HERC1, CTSB, LGMN, FGD3, COLQ, TCERG1, RELT, CWF19L2, GULP1, MED24, SPRTN, TRABD, FHL3, INPP5B, TNFRSF10D, BLCAP, RNF166, RPS6KB2, FKRP, RAD9A, ABL2, ADM2, HSPA8, PBX1, VPS37A, MEIS2, SORBS3, NDNF, PIK3C2B, CHN1, ANP32A, CNOT10, ASH2L, RBM23, NGLY1, GAA, SORT1, AP2A1, MAPK12, DMC1, PKD1, ALAS1, TSC2, CARD8, ZNF268, FGF13, SF3A1, INPP5F, ESS2, PLIN4, CSNK1G3, RAD51C, TECPR2, GTF2F1, SPATA33, RBM38, VASH2, PSMG3, ZDHHC1, JUNB, TASOR, CCDC88B, SERINC2, TMEM176B, AK9, SLC35A1, EIF3G, TRNT1, SURF6, GEMIN5, TRIOBP, RFLNB, SNX25, NFKBIZ, TTYH3, RAB3GAP2, TANGO2, ZNF442, RUNX1, CDC73, GUCD1, TRMT61A, NOL11, ITGA2, GUCY1A2, CERK, ZNF563, BTN3A2, CNDP2, TRIM69, C21orf91, R3HCC1, MBOAT2, BRF1, DDHD2, MCM5, PDS5A, PPP6R2, ETFDH, KIFC3, BAIAP2, POFUT3, FIRRM, RLF, FAM133A, SMAP1, ATP2B3, SLC44A1, ARHGAP32, EEF2, ZSCAN18, LAMA3, SYDE1, NR2F2, MYO9A, ZNF574, TBL3, PHC2, TRMT2A, ELMOD1, MAST2, CYP4X1, DGKZ, HP1BP3, STAMBPL1, HEATR5A, GPC3, PBRM1, SLMAP, HSPA1B, NAP1L3, TGFBR3, KCTD5, MICALL1, NUP88, RBM6, ZFAND6, LHX4, AKNA, SERPINE2, SARDH, PRPF38A, HDGFL3, RHOV, TJP1, NUBP2, SNCA, RCC1L, IGSF8, BCKDK, ZNF526, CERS1, CENPM, FOLH1, METTL18, FANCL, STRN4, SACK1G, SLC30A10, FAM20B, SGTA, RNF126, BUB1B, RPL4, H3C10, SPATA20, MRE11, NUP133, TMEM65, NR1H3, RPS25, NCS1, HERC4, LIN9, PTGER2, ZDHHC8, H3-3A, FCHSD1, GPT2, SPINT1, PPP3CC, LMF2, FRMPD4, ST6GAL1, NUP43, MNX1, IREB2, EFNA4, NAT1, KHSRP, KRABD3, RAB28, ARMC3, DOHH, ADGRG6, TTC23, PEX6, STK38, HMX1, THAP2, ZNF829, SPATA2, NCKAP5L, SLC13A3, SLC12A8, ATF7IP, ATAT1, CLCN3, U2AF2, TELO2, SCARF2, RFC3, LRRC4B, PER3, TATDN3, IRX3, ASB7, CPQ, NRXN2, SLF1, C1orf53, BAK1, FBXO36, SLC66A2, ZNF879, METTL22, SOAT1, CHORDC1, NFE2L1, UCK1, ABHD15, UPF1, FBXW5, MLX, SMOX, USP33, PER2, SMIM12, FBXO28, ZSCAN2, ZNF66, EXO5, PKP4, CEP170B, C1orf122, PANX2, TTC13, NLGN2, MYO1B, COA6, ZNF737, ZBTB37, MAP7D1, FBXO22, SMARCD3, KIF14, NKD1, MAFG, NRIP1, ZNF142, FAU, ZNF808, ERC1, MVD, ID1, DCAF15, HSPA4L, SH3BP1, HSPG2, CYP39A1, XBP1, HPCAL4, LTN1, AKT3, UTP25, PPM1F, BET1L, MTR, CYP2R1, MAP3K5, SPATA2L, FAM184B, PLXNA1, BICD1, SATB2, CDC42EP1, PIGM, NATD1, CHD2, RALGAPA2, MFHAS1, AKIRIN1, EPHA7, SERTAD3, MLXIPL, CIRBP, TTC3, ITPR2, HDHD5, FBXO42, CDK13, ZNF775, CNOT12, FAF1, C15orf40, CFAP44, RNF185, SEC61B, TWF2, H2BC15, ECI1, MAFK, MNMIP1, FAM117A, ZDHHC12, CABP1, THOC1, ITSN1, CEP43, PPP1R12B, FANCI, NGRN, TPST2, HAP1, MKKS
Column: 13073_2024_1339_MOESM3_ESM.xlsx-Table_S8_LoF_DEGs-Unnamed_1

Paper: PMC11137988 (part 2 of 3)
